Paper: PMC9704770 (part 2 of 3)
Gene lists read by software from the paper's tables and supplementary files (Rummagene). Names were converted to human gene symbols, whatever the organism studied; row order is not kept.

Column: NIHMS1821579-supplement-Table_S8.xlsx-divergent_genes-Unnamed_6
Caption: partly because of their common expression of γδ-TCR genes, NKG7, KLRB1, CXCR3, and CXCR6 (**Table S8**)
Genes (15): RNASET2, OFD1, NDUFA3, S100A13, TPD52, IDS, ABI3, GIMAP6, MPG, SSH2, CLIC1, NDRG3, PLAC8, SP100, NICOL1

Column: NIHMS1821579-supplement-Table_S10.xlsx-NKT_markers-Differentially_expressed_genes_in_each_iNKT_cell_cluster_compared_to_all_the_other_iNKT_cell_clusters
Caption: clustering analysis using the Louvain algorithm identified 9 clusters (Figures 5B-5D, S4A, and S4B; **Table S10**)
Genes (1505): CLCN1, TCERG1, RNF149, SH2D2A, TRIM25, RBL1, ETV7, REXO2, COX20, C3orf38, PPIB, SPNS3, SKA3, PRDX3, NRP1, SAMSN1, TK1, ATRX, RNPS1, FARSA, ITGA4, DEPDC1B, CEBPB, ACP5, WDR12, TPM3, PAICS, TRIP13, HPSE, CYBC1, INPP1, REX1BD, GSE1, NTMT1, HSP90AA1, DYRK3, RALGPS2, RASGRP1, NT5C3A, ANXA6, TIMM8B, SCRN3, E2F4, LSM2, HLTF, TMEM208, H1-3, ZNF395, LSM8, LEPROTL1, PSMA4, YPEL3, ENY2, RPS3A, RASGEF1B, CDK4, H3C6, PTGS2, FGR, UBE2L6, NUF2, CDCA5, NCAPH2, MIF, BEX3, PPM1K, MAD2L1, GAPDH, SENP2, RPS16, ZACN, IKZF3, MPHOSPH10, ASPM, GGCX, IKZF2, LAG3, YEATS4, SNRPB, FCER1G, GZMH, NOC3L, NUP160, ZNF367, HSP90B1, FUBP1, PSIP1, PML, TRMT112, FSAF1, ABCE1, SUMO2, ATP5MG, TBX21, SETX, TAF12, TMX1, RPS9, FKBP1B, STAT5A, SSB, ADGRG1, DHX9, SERINC5, SNRPA1, SPDL1, KLK7, PABPN1, ORC1, NEK2, MT-CYB, TRIM37, FADD, GFUS, AHR, NFKBID, JPT1, RIN3, MICAL1, NUTF2, FABP5, PLCG2, SPRY2, EIF1AX, CGAS, FCRL6, CMC1, IFI6, SPCS2, PNISR, PRMT1, PABIR2, KIF15, HSPA9, CEP135, OXNAD1, GSPT1, GADD45B, CCNF, RNF157, LMF1, ITK, IL7R, ZNF644, RPA2, PTPRJ, EIF6, WDHD1, HERC5, IDH2, NUCKS1, BLM, FBXO5, PIAS3, CHD1, GRWD1, SH3GLB1, NDUFB3, BST2, PCLAF, HMGN3, CTLA4, HINT1, PRPF19, EIF4A1, MACROH2A1, GSAP, HP1BP3, GSTO1, GPATCH4, TEC, POC1A, SGK1, ERAP2, CTSC, CHORDC1, EIF3B, GINM1, SNRPG, MAMDC4, PPAN, SVIL, ZFTRAF1, ILF3, CHIC2, SERPINB9, NDUFC2, PTPRCAP, HSPA4, CORO1B, BARD1, RAP1A, SEMA7A, ODC1, EIF4EBP2, ARHGDIA, GEN1, PSME2, ACTG1, IKZF1, CDC20, BANF1, QNG1, AP1AR, UNG, SLC48A1, CENPK, MRPL27, PPP2R2A, NIP7, SERPINF1, ETS1, SPRY4, CSTB, ST6GAL1, ARL4A, ATF7IP, ICA1, CCT7, RBBP6, PRDX6, TMSB4X, AK6, TMEM71, CCT4, SLC25A5, COG5, NUDT14, TESC, TUBA1B, CEBPZ, NDUFAF4, HMGA1, CANT1, SYTL3, STPG4, TOP2B, TMEM129, SH2D1A, DDX18, SQSTM1, POLR2I, STMN3, CRK, RPL19, SNTB2, AKR1A1, TALDO1, AHSA1, MAZ, SNRPC, ACBD3, MDH1, CYRIA, MLH1, E2F8, POLD1, IFIT5, HVCN1, MSH2, LRRC45, COX5A, CYCS, POMP, MCM6, SLC2A4RG, SMAD2, PNO1, CMTM3, RRS1, E2F2, EVL, NCAPG, TOX, CASP8AP2, ATP2A3, ADGRE5, CREM, RER1, MT-ND1, EGLN3, SLC29A1, ITGB1, ARHGEF7, ACADM, COX7A2, RRP9, BBS7, USP15, ISCU, DIABLO, CNTLN, FKBP4, ERH, MRPL11, ETFDH, NAXD, DDX39B, CDC45, PSTPIP1, RALBP1, CD79A, ZBTB44, RACGAP1, RPL23, ZPR1, IFITM3, EXOSC10, RGS19, GOLGB1, TOP1, RSRC1, RAB8B, CD63, LITAF, TBC1D9B, CD96, HAUS1, HMGXB4, NCAPG2, ATP5PF, ATAD2, TNRC6B, GSPT2, TFDP1, PHB1, FBL, CTSW, LAPTM5, SF3A3, NCAPD2, FOS, RPL7A, SHISA5, RAD23A, RFC4, METRNL, IFIT2, IVD, NKG7, STMN1, MT-ND3, CNBP, HNRNPDL, WEE1, EIF3J, GALNT12, ABHD11, RPS11, POLR3D, AOPEP, SPCS3, CEP128, NDST3, LSM4, DIAPH3, RFC3, UBE2NL, DLGAP5, PARP1, KLF2, NUDT1, NSD2, PLVAP, WDR18, SUPT16H, SPC24, CD93, CMTM7, YTHDF2, AKIP1, NEK6, CDCA7, AMZ2, RUVBL1, SRSF10, RTKN2, ZWILCH, UBAC2, PLSCR1, ITM2C, MRPL17, CNP, DNAJC7, BIN1, SERBP1, TXK, HMGXB3, ST6GALNAC4, LCP2, VCP, PSAP, SEMA4D, ZWINT, RPL29, ITIH5, SLCO3A1, WDR77, PAK1IP1, IRF2, RPL4, RNF6, IQCE, MORC3, S100A6, LRRCC1, MED12L, SNRNP200, JAML, PFN2, RPL38, STN1, UBE2D3, IQGAP2, GPR55, ELOVL6, CDKN3, SMARCE1, SHCBP1, ARPC4, ATP5F1A, CD86, SEPTIN11, RPN2, RBM17, XPO5, TUBB, LCP1, C11orf98, AAAS, ASF1B, DDX5, MAGOH, CD69, WDR43, PPP1R14B, RFC2, PUM3, PLK3, ZBTB38, MOSPD1, PDS5B, TOMM40, NMI, VARS1, ABLIM1, TUBG1, NME1, TMPO, NUP205, C5orf15, EIF1AY, DNAJC9, SHFL, FAM111A, TRAF5, TOP2A, DDX39A, GLIPR2, RSL24D1, AATF, ATP1A1, PARP12, HSPE1, CTR9, FANCD2, CCNB2, GMFG, EIF1B, SPC25, FSCN1, MRPL51, POLA1, GTF2B, HERC6, RPL37, EML4, PSMB2, RPL36A-HNRNPH2, NREP, KCNIP3, MYC, PTPN13, CXCR6, HNRNPA3, RNH1, SRRM1, CD2, SP110, RPL26, TEX30, HLA-DRA, ABHD2, RALY, IL33R, CYTIP, MSH6, EMG1, DEPDC1, TAF9, CCNB1, SOCS1, RASA3, HPRT1, EMP1, PARP4, METTL26, KIF11, IDI1, SRM, BCLAF1, CD244, SELL, UBE2H, S100A10, PRDX1, PSMA6, UCHL5, SERP2, NFKB1, TSPO, PRIM2, GRB10, DDX56, SRSF4, HAT1, TENT5C, MCOLN2, PHGDH, PTGER2, IL4, SKA2, IDH3B, MYBBP1A, BCAP31, SAE1, SASS6, POLR2D, PSMB8, HDAC7, LNPK, BTF3L4, SLC75A1, POLR1C, CIB1, CCND2, ZNF683, FANCM, TTLL12, SPEN, PCGF3, RRP8, RGS1, ITGB7, DYRK2, ENPP1, CMTR1, MRPS25, EPSTI1, KIFC1, CCDC85B, POLD2, INCENP, DRAP1, ENDOV, ADAR, CENPE, RGS3, RASA1, E2F7, GYG1, PLP2, CCDC167, PSMA7, DNAJB1, LDHA, EDEM1, SFXN1, IMP4, TSSC4, HLA-DOB, ATP5ME, PSMA5, BLVRB, AKAP7, PPP4C, RPA3, PLIN2, MTHFD2, TCF7, SNRPA, RAD51, ZC2HC1A, RFC5, ALDH16A1, PSMB3, MAP2K2, PDE3B, PSMD1, PTOV1, PFN1, H1-4, CCT8, CD47, NDUFAB1, GMDS, NUP43, KPNA2, E2F1, NHLRC2, XCL1, SRPK1, METTL21A, ROMO1, HSPH1, KIF5B, C12orf57, YWHAH, ABCA3, GGH, NAA20, ORC6, KIF20B, WASHC4, TRPV2, SF3B3, FOSB, CXXC5, SNRPN, SNRPD1, DOCK10, TIMELESS, EXOSC5, CMPK2, CCDC34, ABCC1, HDAC1, ADD3, ZBTB22, CCDC82, PFKP, IRF4, NDUFB6, LAX1, HMGB2, E2F3, PSMG4, CCR5, HSPA8, CLTA, TRIM38, ATP8A1, CD247, GEMIN4, SF3B1, OAS2, CISD3, BAZ1A, PTGR1, AHCY, NOLC1, TRIM28, REL, GTPBP4, MRPL13, CTSS, FLNA, SURF2, SLAMF6, CKS2, NVL, SFT2D1, BRIP1, SIAH1, NDE1, HNRNPA1, RCC2, SAR1B, PHACTR2, H2AZ1, SMC3, PVRIG, ARF5, PITPNA, KPNB1, CHCHD4, STK38, HELLS, CTSH, CDK6, PHF11, HDAC2, SMS, ACOT7, CAMK4, AKIRIN2, RHEB, KHNYN, GMNN, EIF4G3, ARL6IP1, POLE4, CEP83, RPS15, DTYMK, CDC37, NANS, COL18A1, AP1M1, ARRDC3, PHF19, CCNE2, ZGRF1, IFIH1, ST8SIA4, NUP37, ITM2B, CXCR3, MDH2, ESPL1, FUT8, POLR2E, PBK, NOP56, KIF2C, DIPK2A, MOV10, IVNS1ABP, CYC1, MAPRE2, AP2S1, NUP58, TMEM9, ACTL6A, GPR171, BPTF, ZNF81, EIF5B, TLE4, CCSAP, LIG1, BLTP1, PA2G4, CENPW, CST3, PLCL1, TNFSF11, NUDC, NEIL3, SSX2IP, LYPLA1, SMC4, ERI1, MAGOHB, ACOT13, SMPDL3A, STK39, TNFRSF1B, GSN, GNG10, CCL4, TGFB2, ARPC5L, HSP90AB1, PKMYT1, ERBIN, SAMD9, CLTB, CCL5, NXT1, ILF2, PPIH, GMPS, FYRD1, NAB2, DNMT1, BUB3, RHEX, POLE, DHX58, TMEM123, ANXA1, RMI2, CABIN1, MAT2A, ADI1, TICRR, CDH24, CIT, RPL7, PSMA1, SLC20A1, IFI44L, ZNF827, CD84, C11orf58, CENPU, YBX3, LARS1, SSR1, PDCD5, CNIH1, TCF19, GIPC2, HACL2, MAP3K1, CDV3, MRPL55, MX2, SH3BGRL3, ETNK1, DCPS, LYSMD3, SELENOS, FOXP1, PLEKHF1, ANO9, STING1, CDK2AP1, RBIS, LSM3, VPS37B, RPP21, NCALD, RSL1D1, ARHGDIB, SPATS2L, S100A1, EIF4E, SAT1, NIFK, PPIL1, PNP, TOX2, COX7A1, TMEM258, RFC1, EHBP1L1, MAF, CENPN, GPR15, SLF1, RPL35, KARS1, NARS1, MANF, NME2, TAP1, PDHB, RPS17, POU2AF1, KIF20A, RPS12, CCT3, NDUFV2, GSR, NIPSNAP3A, SUZ12, LTV1, UNC45B, GINS4, HPGDS, PCBP1, CLINT1, HUS1, CENPT, NLE1, CD164, EIF4E2, CD81, XPO1, SNRPF, MNDA, NARS2, MTFR2, P2RY10, CTCF, EXOSC4, RAD54L, MAD2L2, KIF4A, LY9, CD8A, BICDL1, PWP1, C1QBP, RNASEH2C, RPS3, KCNA3, COX8A, SMC2, PTMA, ATP5MK, RPA1, PRKAR2B, SMG5, CDK1, ANXA11, RPS27L, THEMIS, FYB1, PDIA6, RUNX3, SQLE, DBI, MELK, TUFM, ARHGAP11A, TNFRSF1A, CEP55, PPA1, STK17A, RPS5, RAD18, PHF5A, NABP1, MAPRE1, TTC39B, SLC41A3, AMH, ATP5PO, CKAP2, ACTN4, MYB, RPS18, MYO1G, BIRC5, PSMD12, OSBPL3, RPS20, PPP1CC, TPI1, CDKN2C, USP1, MIS18A, RPL3, SRSF3, IFIT1, ZC3HAV1, LBR, GCSAM, CDCA4, KIF18A, HDGF, DDX27, CKAP2L, ZC3H15, ZAP70, KIF18B, SGO2, MRPL52, TJP1, ENO1, TIPIN, CENPH, PARP9, TRIM26, DHX15, UBC, G3BP2, NOB1, RGCC, SEPTIN7, CD3E, ATP5MC1, FAXC, PMAIP1, TMCO1, IGF2R, C21orf91, NCOA3, SLC16A3, ALDH2, GLRX3, BZW2, NPDC1, GPSM2, BUB1, UHRF1, BRWD1, MTBP, MCM7, SLC25A6, SORT1, DERL3, CAT, RBBP8, RPS8, SEC61G, EBNA1BP2, CFAP44, DTX3, RORA, NAP1L1, UCP2, NCAPD3, ABCG2, HSPD1, TIMM10, ZBP1, SAMHD1, DTX3L, GTF3C1, CNOT9, ALOX5AP, SELENOH, MCM3, UQCR10, BRI3BP, PDIA3, H2AZ2, FERMT3, MTHFD1, EIF3A, MIS18BP1, JAK1, AGPS, LYAR, SNRPE, TBL3, HNRNPH1, EZH2, MRPL40, SESN3, NONO, UBLCP1, ATAD1, ARRDC2, HNRNPD, TXNDC17, SNIP1, FBXO39, RPL34, RHNO1, SAP18, MFNG, RNF126, MPHOSPH9, GOLM1, GATM, DNAJB6, MBD3, CAMTA1, VDAC1, DNAAF2, TUBB4B, DSCC1, SLC11A2, IL2RA, PARD6G, ELOVL1, GGA2, RRM1, CRTC3, STIL, COXFA4L3, TRNT1, SRRT, PSMC3IP, SLFN11, IFRD2, SERP1, UQCRQ, CBLB, GPR174, NDUFA5, NET1, ZBTB16, PIK3R1, NBN, SMC6, CHAF1A, FCER2, SKA1, STAT2, CHMP5, SLC25A3, YWHAQ, DAXX, SH3BP2, RASGRP2, DUSP2, SMARCB1, NPM1, NOP58, SRI, MND1, CCR9, FLAD1, CBFB, DEK, RNASEH2B, SRSF6, TMEM131, SAP30L, ITGA6, ROCK1, CD40LG, MRPL20, AURKB, SPAG8, MCUR1, PFDN2, SNRNP40, NFATC1, UBE2C, MYO1E, ACSL4, TSPAN10, GPR155, CCDC88A, LEF1, SATB1, ZFP36L1, KLHL18, CCT5, MCM5, KIF23, KHSRP, CBX5, EIF2AK2, RASAL2, DDX47, RGS11, ESF1, IL6ST, UBXN11, HNRNPU, NAP1L4, CENPL, EIF4B, ALYREF, PRKCA, RAD21, DAPL1, HNRNPA2B1, PGAM1, FOXS1, CDCA8, PTPMT1, EIF4A3, HNRNPM, NDUFB11, CR2, RDX, ANXA2, NIN, MX1, ZNFX1, VKORC1, SRPRA, PRR11, CD37, HBEGF, CXXC1, MLLT11, MTMR10, PTRH2, MCM2, COL4A2, GEM, HNRNPR, HSPA14, PAK2, PDK1, UBN1, RHOQ, CHD3, ANLN, TRIM56, GBP2, FUNDC2, CRYL1, NUDT3, SMCHD1, IL4R, MCM10, EGR2, HES1, COX5B, RPL11, RPL7L1, CST7, FYN, HSPA5, OGFR, SRPK3, CHD9, NINJ1, LLPH, STRAP, PTPDC1, GAR1, CD53, SELENOW, RBBP7, ACSL3, CAPG, STOML2, DNAJA2, MRTO4, GINS1, ATP6V1E1, ZNF148, PLPP2, M6PR, CENPS, SMDT1, CPNE1, RPS23, GNL3, ELF1, TMEM254, SURF4, GPX1, CD28, BIRC3, EVA1B, RBMX, PSMB1, TCN2, TRA2B, GHITM, LPXN, BCL6, TOR1A, CD200, CMYA5, RPL5, EMP3, CCDC107, CDC25B, VIM, NDUFA1, TESK2, SNU13, NASP, ITGA1, CENPF, EXOSC8, NCAPH, AIMP2, CEMIP2, CACYBP, MBOAT7, BCL2A1, PSMB9, FAM89B, XRCC2, CKAP5, HADHB, PSAT1, PINX1, SFPQ, ICOS, SH3BGRL2, ATIC, MCM4, SGO1, IMP3, ZNF292, HMGN2, NR4A2, FADS3, S1PR1, SERPINB1, HBS1L, FUS, BRCA1, PLK1, LIX1L, CHRNB1, ISG20, TUBA4A, THYN1, MGST1, DAZAP1, ATOSB, UTP4, ZFP36, SEPHS1, SMC1A, CD22, MIMS2, TIMM8A, ID3, CEP78, MRPS26, KIF22, FGL2, ETF1, CXCR4, POLD3, PPID, FANCI, GIMAP4, CDCA3, DDX60, TOPBP1, ASB13, CPPED1, IGFBP2, ODF2, FRMD4B, YBX1, LSM6, SYNE2, TTK, TPX2, SNX10, FBXO10, CDK2, CD9, QRICH1, FMC1, KNTC1, STAT4, DUT, PTPN22, CENPA, RPLP2, CDC6, ST3GAL5, MPHOSPH6, VRK1, OSTF1, TROAP, HSD11B1L, H2AC20, IRF1, SNRNP70, RSAD2, TMSB10, GPN3, GHSR, DKC1, RAB19, DTL, PCNA, ID2, ARF4, LRP1, TRIM22, CEP44, NIBAN1, UBFD1, RILPL2, NXT2, EIF3L, CIP2A, RBM8A, EIF3I, ARPC3, NUP155, FCGRT, ENO3, PSMF1, LYSMD2, NT5C, CALY, PITHD1, G3BP1, SRGN, AP1S2, PTPN6, COX7C, LMNB1, GM2A, PTBP1, MAVS, ESD, RAD51AP1, HYI, NSD3, RGS10, CANX, TSC22D3, SIVA1, PSMD14, SSRP1, SMARCA5, CDCA7L, CSE1L, TMED3, CEP192, SLC39A6, HERC2, PPP3CA, CDH2, MCCC2, GPX4, RANBP1, NPM3, ELAVL1, CALHM6, HIF1A, ATP5F1C, PTPN7, FUNDC1, LAT2, TFRC, CCDC28B, CFL1, DDC, COX17, CNN2, TMEM156, GLIPR1, NDFIP1, UBE2S, MXD3, DYNLL1, IFNGR2, MRPL15, CISD2, UBE2M, PBDC1, MGME1, KLRK1, N4BP1, DNAJB2, NUCLEOLIN, PTPN4, UBE2T, SEPTIN1, TFDP2, MYBL2, HMMR, IPO7, FCHSD2, UMPS, WDR76, B2M, EMB, SLC25A51, EIF1, RPL6, ATP5MC3, SKIC2, ZMIZ1, PARP14, ATAD5, PRDX4, TRAT1, RPS28, FASTKD4, SELENOP, LGALS3BP, SRSF7, CALM3, ECT2, S100A11, TCP1, S100A4, AMIGO3, TGFB1, GRHPR, MMS22L, FGD3, NDC80, TRAIP, KDSR, CENPM, CMPK1, USP18, BZW1, DDX21, VPS35L, UBD, SSNA1, STAT1, FBLN1, CLSPN, CCR4, GINS2, PSMC2, TKT, MAK16, PPIG, RHOH, VPS13A, SOD1, HEXIM1, HTRA1, SYNCRIP, PSMB11, PTK2B, DNAJC2, DDIT4, IRF7, TMEM109, JARID2, EIPR1, ARL4C, FABP3, PIMREG, FAM110D, HSD17B12, ISG15, PTGES3, MARCKS, IFI44, RPS21, TRERF1, TRANK1

Column: NIHMS1821579-supplement-Table_S10.xlsx-NKT_markers-Unnamed_7
Caption: clustering analysis using the Louvain algorithm identified 9 clusters (Figures 5B-5D, S4A, and S4B; **Table S10**)
Genes (1495): PLK1, DNAJC9, CAPG, POLR1C, ACBD3, HSPA9, FBXO39, HNRNPH1, DKC1, CENPW, MICAL1, IKZF1, SNRPB, ERAP2, GAPDH, RUNX3, XCL1, HNRNPU, RHNO1, KLRK1, PDS5B, CCDC167, PDCD5, PTMA, TPM3, NOC3L, CTCF, SOD1, ADI1, FAM111A, SH2D1A, ORC1, CCR4, PSMB3, RPL11, HSPA5, SPCS2, GPX4, ARHGAP11A, PHF11, MTHFD2, RANBP1, POU2AF1, CDC20, GINM1, ATAD1, TOPBP1, CKS2, RPS3, FOXP1, ATP1A1, SRSF7, B2M, S100A11, IVNS1ABP, MAP2K2, ITGB7, TIMM10, IDI1, CHORDC1, RPN2, BRIP1, MAMDC4, TMSB10, RPA2, TIMM8B, POLE, LMNB1, RBBP6, ZBTB16, RPA3, MIF, ACTN4, CDCA7L, RFC1, GLIPR1, PSMA6, CCT8, PTOV1, GMNN, MTFR2, UBAC2, HYI, ESPL1, SORT1, EVL, TGFB2, PBK, CCDC28B, BIRC5, CCT4, CNBP, HLA-DOB, SLFN11, NR4A2, NXT2, MCCC2, FUNDC1, KCNA3, PSTPIP1, GPR15, TMPO, FADD, DEK, BLTP1, PTPN13, AMIGO3, ATP5MK, ALYREF, TKT, IDH2, GAR1, NONO, NMI, ATAD5, SAP30L, MT-CYB, TMEM254, TMX1, EML4, HSPD1, HMGN2, NIBAN1, MX1, HDAC1, COX20, SRGN, RER1, RSRC1, ARPC3, ARHGDIB, MGST1, PTPN6, CD79A, NCOA3, SNRPF, PSMC3IP, CYRIA, CBX5, PARP12, AKR1A1, TMEM9, HMGN3, ZACN, H2AZ1, EXOSC5, RPS8, DRAP1, USP1, CDCA7, HBS1L, TJP1, HNRNPA3, SF3B3, PDHB, PSMA5, PHF19, LYSMD3, NEK2, CDCA5, MAGOHB, QNG1, NUP37, LGALS3BP, SELL, AP1AR, DHX15, CCL5, KPNA2, MYC, ERH, CCDC82, TMEM123, CD244, NEIL3, CBLB, BLVRB, CCDC107, FUS, NUF2, CDKN3, CHD9, PTPDC1, DAZAP1, IL6ST, UBE2S, LARS1, ATP5PO, DEPDC1B, EMG1, CD37, FGR, HAT1, CENPA, NUDT14, HNRNPA1, ETFDH, JARID2, SEPTIN1, SIVA1, DNMT1, PARD6G, ARF5, UBE2T, PGAM1, CEP192, ATRX, CISD2, TNFRSF1A, NDUFAF4, PLK3, SGK1, DDX21, MMS22L, TGFB1, DIAPH3, SLC20A1, CCDC88A, MTBP, TLE4, MAK16, SHFL, NFATC1, POLD2, UBFD1, PARP9, ANO9, LAG3, SMARCE1, NDE1, SSRP1, CCND2, GPSM2, DDIT4, KIF20A, CD69, HAUS1, STAT5A, LNPK, SATB1, PRKAR2B, IFIT2, WASHC4, RACGAP1, DTYMK, BZW2, QRICH1, CD47, SRSF6, CMC1, SNRNP40, HINT1, TFDP2, GHSR, GGA2, ARRDC3, E2F4, GRB10, MT-ND1, DTX3L, SLC25A6, CCT5, ZNFX1, SNU13, RPL4, SURF4, PPP1R14B, NCAPD2, CALHM6, ST3GAL5, COX5A, IFI6, ABCG2, SURF2, SOCS1, RNPS1, RPS9, PFDN2, BZW1, SRRM1, PFN1, GEM, BLM, KHSRP, PPIG, POLD1, GLRX3, INPP1, DDX27, PLIN2, ZC2HC1A, PINX1, VPS37B, ACP5, ITIH5, FSCN1, CALM3, RPP21, NT5C, NOLC1, POLR2I, DIABLO, PTPN7, EIF4E, TSSC4, NREP, LSM4, TALDO1, NDC80, NSD2, KIF18B, NUDT1, ITGB1, PPA1, NFKBID, CMTR1, IL4, TESK2, BRWD1, METTL26, NKG7, MDH2, ZBTB38, LAT2, BRCA1, CEP135, RAD21, DAPL1, WDR18, DSCC1, CLINT1, YBX1, HERC6, ACTL6A, RPL6, SAP18, SSR1, CACYBP, C21orf91, IFRD2, GGH, NUDT3, DAXX, PPP2R2A, TRIM25, CD8A, AHCY, LRRC45, CHD1, FCER2, CDKN2C, YBX3, S100A1, ARL4C, LSM8, H2AZ2, CDH2, FLAD1, HACL2, TCF7, MCM10, TRIM28, TEC, MRPL55, SEPTIN11, SKA3, ROCK1, EVA1B, SLC16A3, CAT, ELOVL6, PRKCA, NCAPG, RBBP7, ZC3HAV1, NRP1, CIB1, FANCD2, PPIH, AP1S2, DNAJA2, YPEL3, PRIM2, LRRCC1, ATP5MC3, USP15, DHX9, CEMIP2, ATP2A3, CTR9, HSPH1, CTLA4, CD3E, PRDX6, EXOSC10, GSAP, YTHDF2, SRPK1, HNRNPR, CEP55, SRPK3, FRMD4B, PSIP1, COXFA4L3, ATF7IP, NARS2, MXD3, RTKN2, ARL6IP1, TIMELESS, PLCL1, CENPN, EMP1, TICRR, TOX2, HSPA4, RPS23, NTMT1, ZC3H15, ELOVL1, HNRNPD, ZFP36L1, LEF1, THYN1, TTK, PLPP2, RRS1, UCHL5, AOPEP, MRPL17, TMEM71, PTPMT1, RBBP8, ZFP36, CDCA3, SRSF4, FKBP4, SETX, PML, UNG, RAB19, ETS1, NIN, CIT, CANT1, CYTIP, ARHGEF7, PHGDH, TMSB4X, PSMD12, HMGA1, GSN, TUBB4B, NOP56, MTMR10, KIFC1, HNRNPDL, TRERF1, CD86, SRSF3, SFPQ, YWHAQ, CDC37, PSMD14, NDUFB11, ITGA1, RPS3A, ELF1, RPS20, MYO1E, CD93, UBE2H, SPAG8, GEN1, BARD1, MAGOH, MLH1, MAT2A, MACROH2A1, CEP78, E2F8, PAICS, PTRH2, SELENOP, CMPK1, FGL2, CDH24, DNAJB2, HERC5, ZNF81, ANXA6, RUVBL1, VRK1, DNAJB6, SELENOW, GMFG, SAT1, USP18, ACSL4, NFKB1, GTPBP4, RRM1, KLF2, MND1, TNFRSF1B, CXCR6, NUTF2, GATM, MCM2, EIF6, RGS19, GIPC2, NLE1, PTPN22, NME2, KIF5B, EBNA1BP2, SSB, CYBC1, DDX39B, GNG10, ATP5MG, UQCRQ, RSL1D1, CD200, ACOT7, WDHD1, RFC4, SH3BGRL3, GPX1, ACOT13, EXOSC4, HLA-DRA, SFT2D1, CHAF1A, DHX58, CST7, CCT7, MANF, FABP3, CENPS, HNRNPM, MED12L, TOMM40, RFC2, CIP2A, PLSCR1, CENPE, CKAP5, STK38, SYNCRIP, RPL37, AP1M1, NARS1, MRPL40, FCGRT, PLVAP, ABCA3, H1-3, STMN1, CYCS, TAF12, GZMH, ITK, WEE1, FCHSD2, GRWD1, MAD2L2, FCRL6, H3C6, ABCE1, CENPL, ODF2, HNRNPA2B1, SHISA5, ENDOV, DDX56, ENPP1, NHLRC2, DNAJB1, CCR5, JAML, STIL, SIAH1, TEX30, SVIL, SHCBP1, HBEGF, NDUFC2, PITHD1, MIS18A, PSMG4, EIF2AK2, GSR, NUCLEOLIN, BICDL1, GPR55, TROAP, RAD23A, PPP3CA, HP1BP3, PSMD1, MPHOSPH6, PRMT1, SH2D2A, HLTF, NABP1, MAVS, CTSS, METRNL, ZNF683, UHRF1, MRPL52, SH3GLB1, MT-ND3, ISG15, TSPAN10, SNRPN, RPL23, ITGA6, E2F1, PAK2, STMN3, TOP1, ADAR, IKZF3, SERP2, DEPDC1, SMS, KIF11, RASGRP2, ZNF395, WDR76, ITM2B, RAD51, ABCC1, RNF6, CNN2, KCNIP3, EGLN3, H2AC20, SNRPG, STAT4, SGO2, CGAS, TRIP13, ETV7, NCAPH2, LCP1, PTGER2, SUMO2, PARP1, ALDH16A1, CCR9, MYBBP1A, IRF7, PSMA4, DYNLL1, EIF1AX, SMPDL3A, EIF4E2, IL33R, IL2RA, PCNA, GALNT12, AMH, CD2, IKZF2, ARHGDIA, TXK, SPEN, RNH1, PTGR1, SPNS3, THEMIS, HSP90B1, AAAS, BIRC3, RPS5, HMMR, SENP2, ZNF827, BPTF, SRM, SH3BP2, ABHD11, UBE2M, KIF22, PSMB2, ASB13, WDR12, ISG20, SPATS2L, SRRT, CHRNB1, ACSL3, BANF1, ESF1, BUB1, CHD3, PLCG2, SELENOS, S100A10, NDUFV2, NUCKS1, POLR2D, ILF2, GM2A, TENT5C, ZWILCH, CCDC85B, PHB1, RAB8B, EIF1AY, HPSE, SSNA1, MAD2L1, P2RY10, IL4R, CNP, CMTM3, FCER1G, ZBTB22, TRAT1, TRANK1, STK17A, ETNK1, CPPED1, FLNA, MOV10, MPHOSPH9, GSPT1, FYN, LDHA, FMC1, POLA1, ISCU, DDX18, NUP205, SMC1A, CMTM7, RNF157, G3BP2, NDFIP1, CENPT, CDC25B, N4BP1, FYRD1, LAX1, POLD3, PDK1, EIF4G3, MRTO4, KIF15, CD40LG, CNOT9, ZWINT, NCAPH, ST6GAL1, MCM7, POC1A, RALY, HADHB, TOX, RASA3, SEC61G, RAD51AP1, RNASEH2B, CTSC, SQLE, PHF5A, UBN1, FOSB, AATF, TK1, ADGRE5, MRPL13, SAMSN1, RNF149, STING1, SSX2IP, RASGRP1, DLGAP5, NUP58, RRP9, GHITM, DYRK3, GNL3, CEP128, NASP, FOXS1, CXCR3, S100A6, CLTA, GPR155, PRR11, ARL4A, FASTKD4, HPRT1, NAP1L4, STN1, TBL3, RNF126, RFC3, METTL21A, RHEB, NET1, CCT3, PTK2B, ATOSB, IFIH1, AURKB, NDUFA1, SAR1B, ASPM, NIP7, RBM8A, C1QBP, TMEM129, CDK4, VPS35L, NDST3, TNRC6B, PTPRCAP, MRPS25, XPO1, RPS18, GMDS, TMEM258, TAF9, SKA1, MARCKS, RORA, ATP8A1, TIPIN, DCPS, UBXN11, NDUFAB1, SASS6, TUBA4A, RGCC, CLCN1, HSD17B12, EIF3A, PIMREG, EZH2, LPXN, KDSR, PSAP, KIF20B, SLC39A6, ADD3, RBIS, CCSAP, PSMA1, SLC29A1, TCP1, RPL29, MCUR1, EIF4A3, AIMP2, FUT8, HERC2, RPL26, LY9, NDUFB6, TMEM131, PNP, CORO1B, SMARCA5, ZNF367, COX17, TOP2B, RFC5, MAZ, TUBA1B, EIF4EBP2, SMC3, PAK1IP1, TBX21, ALDH2, POLR2E, SEMA7A, KNTC1, ZGRF1, PMAIP1, YEATS4, PSMC2, ERBIN, RAD18, PARP14, SLC41A3, SNX10, GFUS, DUT, MBD3, ZNF148, PPP4C, HIF1A, EGR2, RPL35, CFAP44, SESN3, IRF2, FUBP1, IDH3B, NOB1, SAMHD1, GCSAM, NAB2, TSPO, NDUFB3, SPC25, MAP3K1, ARPC4, PCGF3, TRPV2, MELK, TRA2B, SNRPA, TRAF5, NME1, NIPSNAP3A, RIN3, CISD3, TUBG1, C11orf58, ICA1, CHMP5, EPSTI1, CTSH, CLSPN, MX2, MAPRE1, SH3BGRL2, PVRIG, GLIPR2, HPGDS, PIAS3, LLPH, RPL7A, RRP8, AKIP1, UBE2NL, TRIM22, ACADM, SNRPA1, CKAP2L, ID2, GMPS, SMC4, ATAD2, MCM5, BTF3L4, RMI2, MDH1, AP2S1, GOLGB1, EDEM1, HES1, SKA2, PKMYT1, PIK3R1, HELLS, RAP1A, TRIM37, DDX39A, SLC48A1, ERI1, EMB, GGCX, STAT2, RSAD2, ABHD2, CENPH, PDIA3, ARRDC2, HSPE1, ATP5MC1, GIMAP4, CALY, PSMA7, BST2, C3orf38, SMCHD1, MCM6, COX7A1, RHEX, EIPR1, AGPS, RASGEF1B, SKIC2, CDK6, PFN2, LSM3, PABIR2, WDR43, CEP83, SLC25A5, TRIM38, FAXC, VCP, MIMS2, NPM1, TRIM26, CKAP2, M6PR, C11orf98, SEPTIN7, TFRC, DBI, ENO3, NUP160, RPL7L1, HMGXB3, RPS15, ANXA2, IMP3, NBN, RBMX, ICOS, CNTLN, NUP155, ITGA4, OSBPL3, FAM89B, BUB3, ITM2C, RPL19, VDAC1, RPL36A-HNRNPH2, CPNE1, HMGB2, CEBPZ, DDC, CD9, RBM17, AHSA1, NDUFA5, CDC6, KLHL18, PABPN1, DIPK2A, OGFR, CLTB, LITAF, CENPF, SLC25A3, RALBP1, FYB1, PBDC1, COX8A, PTGS2, IFITM3, CTSW, G3BP1, PSMB8, CNIH1, TTC39B, RGS10, CD28, HSP90AA1, CBFB, DDX47, ATP5PF, NIFK, AKIRIN2, PPAN, BCL2A1, SGO1, DYRK2, H1-4, ATIC, DUSP2, SNRNP70, CAMTA1, TUFM, PCBP1, SLAMF6, ETF1, RPS11, ATP6V1E1, RPL38, ADGRG1, SERBP1, SUZ12, PRDX4, CCNE2, BBS7, SQSTM1, RPS28, ECT2, PDE3B, GBP2, REXO2, LSM2, CDK2AP1, CHCHD4, POLE4, GRHPR, TBC1D9B, UBE2D3, ZMIZ1, IQGAP2, TCN2, COX7C, GINS1, LEPROTL1, STOML2, EIF1B, BRI3BP, XPO5, PLEKHF1, PPID, PTBP1, HVCN1, CEP44, SNRPE, SMARCB1, IPO7, COL18A1, RPL3, ZAP70, NAP1L1, CD96, SRI, TMEM109, TSC22D3, EIF3B, TRMT112, MAPRE2, NVL, PTGES3, PARP4, CASP8AP2, DNAJC7, RPS21, ILF3, PUM3, LCP2, EIF5B, JPT1, GPR174, SYNE2, HSD11B1L, STK39, DTL, KHNYN, GSPT2, PSMF1, SLC11A2, ZPR1, UTP4, LAPTM5, YWHAH, HDAC2, CREM, NUP43, CENPU, RPL5, BCLAF1, TOP2A, FADS3, CDK1, NCAPD3, AMZ2, TIMM8A, COG5, CXCR4, EXOSC8, PSMB9, MFNG, RDX, OSTF1, SMAD2, SMC2, RPLP2, ATP5ME, RASAL2, SLCO3A1, KARS1, IL7R, CXXC5, ENY2, CDCA8, RPS12, HSPA14, TESC, CDV3, SEPHS1, CDK2, DDX5, PTPN4, FABP5, SAMD9, EMP3, FKBP1B, MLLT11, SPRY4, ALOX5AP, TRNT1, RILPL2, NCAPG2, SPRY2, PA2G4, ZFTRAF1, ZNF644, IGF2R, COL4A2, FBLN1, CD247, OAS2, DERL3, DOCK10, IQCE, SELENOH, VIM, IRF1, MPHOSPH10, NXT1, VKORC1, HSPA8, MRPL15, PPM1K, CD81, ZBP1, PNISR, DNAAF2, CYC1, MRPL51, VARS1, NAA20, MCM3, LBR, BCL6, CMPK2, KIF18A, UMPS, UQCR10, SFXN1, WDR77, STAT1, TNFSF11, IRF4, LTV1, MCOLN2, RAD54L, CXXC1, HUS1, HTRA1, MYB, STPG4, TRIM56, CENPM, PCLAF, RBL1, GINS2, PDIA6, EIF1, SERPINB1, MRPL27, JAK1, RALGPS2, HDGF, IFIT5, IVD, XRCC2, ORC6, SLC75A1, TRAIP, IFI44L, RGS3, PPP1CC, PHACTR2, ID3, FARSA, RPA1, PLP2, ANLN, PFKP, PRDX3, SERP1, UBE2C, MSH6, GPR171, SRPRA, GADD45B, IFIT1, ST6GALNAC4, AKAP7, MGME1, MAF, IMP4, HMGXB4, TPX2, GSTO1, GINS4, LMF1, TOR1A, ANXA1, CD84, TMED3, FERMT3, DNAJC2, INCENP, GOLM1, SNRNP200, RSL24D1, SNRPD1, AK6, CENPK, EIF3I, IGFBP2, NCALD, UBLCP1, GPN3, SMC6, SLF1, KIF2C, CAMK4, AHR, SMDT1, ST8SIA4, SPC24, E2F3, MORC3, PSMB1, CCDC34, CMYA5, NAXD, KLK7, ASF1B, TCF19, RNASEH2C, CD53, UBE2L6, SF3A3, TUBB, BEX3, CANX, TMCO1, PRPF19, ROMO1, DDX60, PNO1, EIF4B, MIS18BP1, KPNB1, PSME2, NANS, CD164, TXNDC17, HDAC7, FUNDC2, KIF23, SMG5, LYSMD2, PITPNA, RPS17, SEMA4D, SERINC5, CCNB2, CEBPB, RPL34, CSE1L, UBD, REX1BD, NSD3, POLR3D, BCAP31, ZNF292, CD63, ENO1, CHIC2, ZBTB44, SP110, ACTG1, E2F7, LYAR, PSAT1, ARPC5L, LIG1, COX7A2, E2F2, PRDX1, CCNB1, RCC2, RPL7, MTHFD1, SNTB2, SPDL1, GEMIN4, SCRN3, STRAP, OXNAD1, FBL, MYBL2, PTPRJ, FBXO5, EHBP1L1, IFNGR2, PPIB, TPI1, SRSF10, SAE1, FANCM, UCP2, HEXIM1, CFL1, HSP90AB1, SPCS3, RPS27L, REL, C5orf15, ELAVL1, NPDC1, TMEM208, RHOH, GSE1, CRTC3, MRPL11, TFDP1, SLC2A4RG, SUPT16H, EIF3J, PPIL1, BAZ1A, PWP1, MRPS26, TCERG1, KIF4A, GYG1, ESD, UNC45B, CSTB, RGS1, EIF4A1, ATP5F1C, CCNF, MBOAT7, CABIN1, LYPLA1, MYO1G, LSM6, DTX3, POMP, CDCA4, TTLL12, RPS16, NOP58, COX5B, SYTL3, CRYL1, S100A4, CST3, C12orf57, ABLIM1, MSH2, NUDC, VPS13A, TMEM156, SNRPC, FANCI, CRK, MRPL20, FAM110D, FSAF1, SERPINF1, NEK6, IFI44, CDC45, MOSPD1, MCM4, ATP5F1A, EIF3L, S1PR1, FOS, NPM3, SF3B1, MNDA, GPATCH4, UBC, FGD3, ARF4, CCL4, TAP1, BIN1, RASA1, LIX1L, ODC1, GTF2B, RHOQ, NT5C3A, GTF3C1, SERPINB9

Column: NIHMS1821579-supplement-Table_S5.xlsx-Sheet1-Unnamed_0
Caption: human DP(Q) cells expressed more CD3D, CD3G, *CD99, and MZB1 than pig DP(Q) cells (**Table S5**)
Genes (245): DCLRE1C, TAF1D, RCSD1, NMT2, CHMP2A, HDGF, NOL11, RASSF6, CHIC2, SH3TC1, UMAD1, SASH3, XBP1, TSC22D1, PRKD3, CMPK1, AGPAT5, RICTOR, KLF6, MYO1G, PLIN3, HNRNPH3, CLK1, TIA1, CAPZB, STXBP2, CCDC181, TMC6, UBXN1, GPX4, PTPRC, ATP2A3, TMBIM6, ST3GAL6, EEPD1, ARL4C, ALOX5AP, KMT2C, USP16, PHF20L1, SYF2, HHIP, DYNC1I2, ANAPC16, KIAA0930, TRAF3IP3, ZRANB2, DSTN, MAP1A, MTDH, TAF7, PCBP2, TMEM50A, ZBTB1, ASB13, BTG1, CHMP4A, FKBP8, PTPRCAP, GADD45G, MNDA, SORL1, SRPK2, SFT2D1, ANXA11, CCR9, TFDP2, ATF7IP, FBLN5, CD38, ZFP36L2, MAP1LC3B, CYB5A, MZB1, SKP1, BRD2, ITM2B, ABLIM1, SMPD3, CDKN2D, NFKBIA, SERPINF1, SLC25A5, MTRFR, TLE1, SNRPN, GSTO1, TBC1D20, ZC3H13, MIER1, GSE1, ITGA4, MED13, SCAI, CST3, ACSF3, CSTB, COX7C, DGKA, ITM2C, RFC2, LSM8, CTDSP2, VOPP1, LZTS1, YPEL3, EIF1B, ZNF207, EPCAM, ARSG, SRSF5, HSP90AB1, CWF19L2, SNRNP70, SRP14, WAS, NDUFB4, EPHX2, MT-CO3, PTPN7, EIF1, CD3G, ISG20, TMCO1, MYB, PTCRA, ERMARD, PSMB4, PNRC1, EPB41, CD2AP, THOC2, RGS10, EEF1D, SF3B1, NAT14, ACTG1, MTA3, LAPTM5, RALGPS2, BTF3, TNFAIP3, DNTT, PRRC2B, FKBP5, PTPN2, SPRY1, TRIM44, TNRC6B, MT-ND5, PBXIP1, PRKACB, YPEL5, PNRC2, FUT8, S100A11, GLUL, PKIG, SLC4A4, UCP2, IKZF3, JAK1, AIMP1, ECHDC1, CHFR, GRAP2, LSP1, PPP1CC, ODF2L, RSRC2, SRP19, MT-CO1, CD84, WASF2, FAM209B, TERF2IP, REV1, PIN1, PRDX5, CCDC107, EIF3E, PPP1R18, CCDC69, NSA2, CORO1C, CNPY3, PSAP, NIPBL, CCNI, TLE4, TP53INP1, PCNP, SRRM2, LETM1, TCF12, CBL, SLC35E3, CD37, TBXA2R, MGAT4A, LMAN2, CXCR4, VBP1, RPA3, IL33R, CDC27, LAIR1, ARRB2, ERP29, ISCU, TTC7A, FAM53B, ARHGDIB, GNAI3, IL10RB, ACAP1, TSC22D4, UBXN4, LYST, COMMD3, SMIM14, CHURC1, LRP10, SSBP2, CD2, BCL11B, UBB, TKT, EIF3M, CD3D, ZNF277, ARID4B, PCBP1, MT-CYB, ADA, UBC, PET100, UQCR10, SEC61B, OGT, MCOLN2, SMIM7, MYOM1, TRAT1, PRKCB
